Source: Rummagene, which extracts columns of genes from supplementary tables. Genes are given as human symbols even where the study used another organism, and not in the table's order.

Genes (333): ACOT4, SAMD14, DENR, FAM219B, MMP24OS, UBL4A, ARNT2, BCR, CLCN5, SLC25A23, GLA, ZNF830, USP35, NPTXR, CSNK1G2, ZSCAN5B, SPNS2, YIPF2, CALCA, ANKRD27, BCAS4, TMEM191B, SLC25A14, CPEB1, DET1, NEU3, ZNF512B, ERVK3-1, CPNE7, ABHD8, PARP11, MRLN, POLR3E, DCAF12L2, PEAK1, DGCR6, RAE1, VSTM5, HAS3, ATG13, CA7, C19orf12, RBM12, SMARCA1, CACNA1C, GPRASP1, DDX6, TUBA8, PRICKLE1, RTL9, ST8SIA3, PRNP, LMO7, RAPGEFL1, SHANK2, CDC25B, PKD1, GDPD5, RAD23B, RAB3A, TIPE1, UBE2G1, MBD1, SCN4A, GCH1, XKR7, DLK1, VSTM2L, EFNB2, CTR9, CCNF, PNMA6A, TBCD, CHTF8, GPR12, TPTE2, THUMPD1, CACNG4, FLRT2, ZNF213, CACNA1B, LCTL, MBD2, ZSCAN29, IPO4, GSPT1, CAMK1D, POLR1G, INSL3, GALR2, NR2E3, KAZALD1, VAMP2, CDKN2D, CLTC, MEIOB, LDOC1, RASL10A, PIANP, BSPRY, CSRNP2, PKNOX1, ZNF706, ARHGEF17, TMEM185A, PTPRT, CACNG8, USP11, TMEM250, RHOF, ZNF280B, TLE4, H4C16, MRPL42, SLIT1, P4HA3, MADD, CABYR, RMC1, SEPTIN3, DTX1, TFAM, ARMH3, PELI3, PPP1CA, AMN, AVPI1, LYSMD2, CCDC91, SLC47A1, GSS, TAF4B, PDGFD, ZGLP1, CES5A, PGAP6, CARS1, RABGGTA, MRTFB, TUBB3, ADCYAP1, CCDC184, ZNF682, CNTNAP1, MAP3K9, GAS7, HOMER2, LRRC56, LARP4B, SGCG, KICS2, MMS19, SYT3, TIMM10B, C14orf132, MED9, SCG5, EXOSC1, BSCL2, TSPAN9, LHX2, GPR176, TNFSF9, TMEM132A, FAM163B, ALDOC, GCAT, GGN, SLC25A42, ZWILCH, LRRC36, KCNH4, RRP1B, EIF3A, GLT8D2, PPP4R4, ZNRF1, MED6, CDH24, NALF1, ARL17A, TOM1, KLHL35, COL2A1, OLFM1, MYCBP2, CACNG1, SLC17A7, C17orf107, SENP8, CLMP, RANGRF, PNPLA3, GPC3, FAIM2, MAP1A, VPS11, ACBD4, ZNF285, QPCTL, CDK8, CNNM1, DCAF11, SLC37A4, MGRN1, CLUL1, MYBBP1A, ANXA11, TRAPPC6B, SNPH, CTXN1, STXBP6, RSPH14, FJX1, NDFIP2, CBLN1, ATP2A3, PUS1, PIGT, FAM234B, MAP4K2, MRPL10, SHFL, ZNF878, LYNX1, KCNB1, HCN4, AAGAB, PCDH19, ZNF365, SPIN2B, PKMYT1, PIP5K1C, RAD51, WNT10B, CPT1C, GPI, RPUSD2, CKMT1A, INIP, C17orf100, RTL8C, SLC26A11, PSMC1, CALML3, DNMT3B, GLOD4, DDX54, THYN1, VPS18, KCTD4, KCNG1, CCDC34, PFKP, OXGR1, SHISA9, MN1, LENG9, CACNB3, CALM1, DLGAP4, RTN4RL1, ACACA, PDE1B, MED31, COG1, IFNAR1, MAP3K14, ST13, GNPNAT1, CRTAM, HSPA14, URB1, TTC12, HLCS, PPM1E, SIRAL2, APAF1, SACK1G, TOLLIP, ZNF668, TOX2, GDPD1, KCTD2, PDXK, DENND6B, XIAP, SIX4, PRDM15, CEP170B, RADX, NOP9, C2CD2L, TTC9B, PIP5K1B, FAM216A, CACNA1A, ZSWIM4, CORO2A, RNF152, PLXDC1, OCRL, ATP6V0D1, RASSF7, TMEM59L, ZNF630, PPIP5K1, DHDH, ANKS1B, DRG1, HCCS, FBXO34, NRIP1, ZNF33B, RPAP1, GDI1, KATNB1, YWHAH, AMBRA1, LASP1, FBXO22, TBKBP1, CDH7, KLF16, MAZ, INPP5A, PHLDA2, MAGED2, HSD17B12, CYP1A1, IRF2BPL, RAB9B, SRSF6
Column: elife-70779-fig8-data2.xlsx-Raw_enrichment_results-Unnamed_398
Caption: of the adjusted p-value of each term. See also Figure 8—source data 1 and **Figure 8—source data 2**  Enrichment results of the genes in the consensus module (colored ‘turquoise’)

Genes (334): TPBGL, PPP2R5B, FLOT2, TBC1D10C, DDX54, ATP2B3, PTMS, GRIN2B, ACOT8, LY6E, MYH10, GNG3, BTBD1, PARN, RAP2A, SLC35F4, ZNF615, VPREB3, TUNAR, ARHGAP36, SLC7A8, AKAIN1, UBE2Z, FOSB, DRD2, LCTL, AP3B2, GALNT9, RRP7A, FRAT1, TTC39C, CPLX3, UBE2G1, IPO4, DPH1, SOHLH1, ANKRD52, PHF20, EIF4ENIF1, ZNF563, MCOLN1, ZFP1, SMIM10L2A, ELAVL1, PIGQ, KCTD1, GLYR1, UTP14A, DNAJA4, ZCCHC18, PHYHIPL, TRIM37, CACNB3, PANX1, ZNF618, PTGIS, CHAC1, CBX7, PABIR1, ELAC2, USP12, ADCYAP1, GTSE1, BCL7A, GALC, C2CD2L, PDCD2L, ZFYVE27, MRM3, TTC9C, FAR2, ANKRD16, DNAJC28, UBQLN2, ATG13, TADA2A, MMS19, CDR2, HPRT1, OBI1, RELCH, CLDN6, NOP9, C17orf100, LIG4, OR1F1, KCNJ4, DKC1, NSF, NECAB3, BLTP3B, SYNJ1, RDH13, RND1, CDHR1, MBOAT7, PLD3, RASD2, CCDC6, NEDD4L, RNF128, SAMD10, AHNAK2, PARP6, UTP4, DYRK1A, GRIPAP1, GNAZ, H2AJ, DEF8, TTC7B, AAGAB, MBD2, U2AF1, ACVR1B, L3MBTL1, OCRL, HPS6, LMNTD2, PDXK, MMP24OS, BORCS8, ARSG, ICAM5, PAK3, INPP5F, GATD3, LBHD2, CA4, BEX1, MRTFB, BAG5, ANKS1B, CIPC, YPEL2, SPNS2, GCHFR, CRHR1, RACGAP1, BTBD2, COCH, TUBB8, PDE4C, TIMM29, ARMC7, ZFP64, MMP24, ABCB9, FAM156A, BTRC, HSP90AA1, PNMA1, RAI1, MYCBP2, ABITRAM, PRSS8, CD6, GOT1, SPRED3, SLC32A1, GRAMD1B, CARM1, RETREG3, ASGR1, ZNF584, PTGES3L, ZNF582, SLC23A2, NCALD, WDR76, MPHOSPH8, CACNB1, TOMM40, BUB1B, CKMT1B, HSD11B2, ADGRA1, NEFH, SSTR2, ACR, RAD51, NTN4, PPP1R9B, KCNG1, GMPR2, TMOD2, TMEM35A, AKAP10, TDRD12, KRTAP5-7, NARS2, WIPF2, LRRC4C, PALM3, JHY, RSPH14, SCAMP5, XBP1, PANK2, FNDC3A, LHB, GLCE, RASL11A, CHTF8, GNAO1, PPTC7, FBXO33, MRPL10, VPS39, RNF157, FKBP1A, FAM168A, ZNG1F, BMS1, MAP2K5, APP, RITA1, EIF4G2, PNPO, AP2A1, CD276, RRAD, STXBP6, UBL4A, PPIP5K1, DBH, B9D1, GSKIP, CCNE1, METTL15, PARD6A, HYOU1, VSTM2B, TMEM266, CD82, INSC, DEAF1, ZSWIM4, CARS1, SLC37A4, TUBGCP4, SEC16A, RFPL2, LRRC37A3, CELF1, ZFP37, RAB26, WDHD1, CEMIP, ZFP3, PFAS, GLTPD2, TEDC2, FMN1, SACS, GABBR2, RPGRIP1L, SIPA1L1, WDR7, DPP3, CRB3, PITRM1, USB1, GDAP1L1, SRSF6, BMERB1, RANGAP1, SLC37A1, EGR2, ZNF215, PUS7L, FDX2, TMEM191B, NMT2, ENDOV, PFKM, SCAI, MESP1, DDA1, MAP3K9, SENP8, DMWD, BRSK2, CDC50B, SPATA2L, TXNRD1, WDR37, DDN, KCNN1, ZNF41, ANKRD2, CSNK1G2, FKBP4, PRRT2, HINFP, MSANTD4, SCAF1, KLHL26, CCND2, CCDC3, ACAD8, HEXIM1, PRRG3, PGM2L1, RAB22A, MAP6, PARVB, LPIN2, RAB37, DGCR2, KIF3B, HS6ST3, B4GALT6, CKAP5, ADGRL1, MATK, MAGEC3, PRMT8, BMP4, NDRG3, REXO5, LIG3, FRMD3, TINCR, DCAF12L2, ZXDB, MSL3, ALOX15, ARMCX1, XPOT, PLXDC1, STIM1, SYNGR3, TMX3
Column: elife-70779-fig8-data2.xlsx-Raw_enrichment_results-Unnamed_399
Caption: of the adjusted p-value of each term. See also Figure 8—source data 1 and **Figure 8—source data 2**  Enrichment results of the genes in the consensus module (colored ‘turquoise’)

Genes (332): VPS33A, YBX2, ZMYND11, BTBD2, OBI1, FBXO34, PLBD2, GNAZ, HTR2C, WDR76, TLNRD1, WBP11, KNDC1, FAM117A, ITFG2, LPIN2, CLPTM1, MIEF1, CDH2, MAPK6, ZNF286A, HEXIM2, KBTBD4, RUNDC1, TBC1D24, TP53BP1, B4GALT5, FAM171A1, CELF6, API5, STRN3, PNCK, SLC35E1, PRKACA, RPS6KA5, SRC, SPNS2, OPTN, TTC9C, NDFIP2, TMEM223, METTL2A, PPRC1, PFKP, BRD3OS, WDR7, SKOR1, ZDHHC22, LILRB5, CRABP1, KCTD1, UQCC1, ZBTB25, UTP4, RAB40C, ZW10, TSHZ3, ZNF667, C20orf203, THAP11, POLE, TRIM69, GART, MRLN, ZGLP1, PORCN, ELL, DMKN, KREMEN1, GDAP1L1, TM6SF1, PACSIN2, ACTR6, NR4A3, MYPOP, ZNF410, PRR14L, ZNF839, RAP2A, MYO16, PARP6, ARL17A, SLC9A5, CKAP5, EPS8L2, BLTP3B, ST8SIA3, C14orf132, L3MBTL1, CDCA5, C17orf107, LPCAT4, PDXDC1, CABIN1, ARHGAP36, TGM1, RAB6A, GDPD5, NRBF2, ABCG4, SMG8, METTL22, INSYN1, VRK1, USP22, PLCXD1, H4C16, RTF1, TSC22D3, SPAG4, DUSP14, FAAP24, TENM4, MESP2, RASSF7, RGS6, CLTC, FRAT2, CS, UTP14A, CCSER2, TNFRSF11A, DIPK1B, FBXO22, CACNB1, C11orf58, SLC25A14, APAF1, MYBBP1A, WNT3, CRTC1, ZDHHC24, ASIC1, WDR4, ATP9A, DLGAP4, CKMT1A, SP6, POLD3, NIP7, ADAMTS10, PRDM15, TUBB4A, HIPK4, HOMER2, GMPR2, GCHFR, LY6H, PEAK1, GGA3, CFAP410, SACK1D, GLB1L3, KLHL35, SHISAL1, DGCR6, KBTBD3, PPP2R1A, KRTAP5-8, SIPA1L1, NCAN, C19orf12, VPS11, AKR1C1, NR4A1, CAPN12, SFRP5, ARHGEF9, PRPS2, TIMM22, CACNG4, FBH1, ZXDB, TBC1D30, STK26, ATF5, STAC2, RNF24, GATD3, TOX2, TUBA1B, PITPNM2, GTPBP3, PRPSAP1, NOPCHAP1, STIM1, TACC2, SAFB, ARMCX2, RITA1, SGSM2, YIPF2, TMEM245, ARL14EP, GPR68, EPB41L3, PALM3, RPP25, SEZ6L2, FTO, RNF112, JPH4, CDKN3, ZNF213, G6PD, DISP2, ZFR2, TIGAR, PPP1R12C, HSPA5, AFF2, TCEA2, CPAP, MTUS2, DMWD, NUP88, HSPA8, OCRL, XYLT2, SYP, CDYL2, UBQLN1, TSPYL2, TP53I11, MORN4, ATP6V0D1, PI4K2A, TMTC1, RASL11A, AAGAB, CHUK, JAG2, RET, ASB8, SERINC3, RCVRN, PRPS1, VAPB, DHPS, KIF23, SMARCA4, KIF12, PARN, PDE4A, CUX2, RBFOX2, CYP24A1, RRM1, THOC5, KCNT1, BSPRY, BAIAP2, ARMCX1, CLTCL1, DGAT2, CDADC1, CHGB, PSPC1, SCN3B, TMC2, DDX3Y, PIK3R2, TCEAL1, CRYM, FGF8, SYN3, VWCE, FADS6, AMFR, TEF, ZNF365, PPP1R13B, ADARB1, DLG4, TESMIN, FANCA, RAD51D, PRR15L, NYNRIN, IFNAR1, CERK, TOM1L2, CSTPP1, LRFN5, LRRC57, PABIR2, AP3D1, AZIN1, TUBG1, ABCC1, CAMSAP3, GPR83, MAGEC3, ZBTB45, PRSS36, GDI1, FKBP11, CD226, ARMH4, C2CD2L, MAP1LC3A, CDC6, MMP15, EIF5, COCH, LIN7B, COG1, ZSWIM3, CASKIN1, TMEM117, PARP11, MOB2, TUB, VPREB3, NTHL1, DLGAP1, JOSD1, SEPTIN5, INO80C, VPS18, AP2A1, IPO5, HS3ST2, GALNT18, TDP1, MINK1, CARMIL2, DHRS13, ZNF263, ADAMTS5, APBA1, GPR162
Column: elife-70779-fig8-data2.xlsx-Raw_enrichment_results-Unnamed_400
Caption: of the adjusted p-value of each term. See also Figure 8—source data 1 and **Figure 8—source data 2**  Enrichment results of the genes in the consensus module (colored ‘turquoise’)

Genes (333): PRPH, SPTBN4, ZNF618, TMEM200C, RAB37, AMER1, DOK6, SPIRE2, PYDC1, ADRA1D, NDFIP2, NBR1, RNF26, DUOX2, UTY, STK26, ASMT, RASGEF1A, NEURL4, FBXL16, RAB3D, EPB41L3, CWF19L1, GAS7, HSD17B12, MINDY3, ABR, FOXRED2, GLCE, BTBD1, STX17, CFAP20, BRSK1, PPME1, PVALEF, BMERB1, ASXL3, ANKRD27, MAMDC2, RABGGTA, JSRP1, TRAF3, WDR74, RRM1, KRT23, TNK1, AASDHPPT, HSPA14, NOVA2, NUDT21, CDIN1, MEI1, CELF6, KCTD13, PGAM5, LINGO1, PTPRA, EARS2, SMARCD1, TRPC5, TOM1, CAMKK1, GRB2, ARIH1, CDKN2D, PRDM11, GPATCH1, IPO5, HAPLN4, GLRA2, NR2E3, TRIB3, ALG12, NRIP2, TMEM223, SLC25A42, RTTN, BCR, GART, GNPTAB, GSKIP, ATP6V0C, AP2B1, GALNT8, GCH1, NELL2, PTGES3L, CAPRIN2, RTL8C, LRRC10B, AP4S1, CHRDL2, TMEM97, HSD11B2, KPNA3, FANCM, TOX2, RRP12, C11orf71, LOC102724594, DKK3, FBXL20, CCNE1, SNCG, STAC2, SLC25A14, ELOVL3, REX1BD, ALOX15, ACP2, SLC37A1, DENR, CTSA, GDPD5, BMP2, ATF5, TERF2, GNB1L, TTLL12, DBNDD1, CDH13, FMNL1, TIGD7, FADS6, PPIP5K1, NRGN, RBM12, WDR5, RHOV, DSN1, SEZ6, NOMO1, CLEC4G, RTF1, PROSER3, SPRING1, PI4K2A, PKIG, SLC2A11, ADNP, PLBD2, NIPSNAP1, RGS6, LENG9, LCN15, CCND2, EGR2, DDX28, NIP7, MAP6, ATP6V1C1, TMEM185A, PEAK1, TRMT61A, AP1B1, KRTAP5-9, KCNN1, CTCF, PDZD9, TIMM29, ELL, FLT3, UBL4A, CACNA1I, CACNA1G, IRS2, DUSP8, AKR1C2, FAM161B, DACT1, MYPOP, RERG, GPRASP1, STARD5, PARD6A, TRO, FITM2, STRN3, ARF3, C19orf73, GOLGA7B, MYBBP1A, ABCG4, ZSCAN2, CEND1, KPNB1, GNAS, AVPI1, SUMO3, RAB9B, GNB5, NSF, ITPKA, SACS, VPS51, TUBGCP2, AFF2, KRT86, PRKACA, CCDC184, TSC22D3, DNAL4, WDR76, RWDD2B, MED26, CDH2, WNT11, ZNG1E, SLC5A3, NOVA1, ZNF610, ST8SIA3, RPAIN, CCDC6, NNAT, YWHAB, STK24, PCBP3, C17orf107, RMI1, TLK2, SCAMP5, AIRE, HECTD4, AP3D1, PYCR3, PITPNM3, ANO4, GDPGP1, TRIP11, DNMT3B, FBXW9, BAHD1, GDPD1, CTSF, CELF2, ICAM5, UBE2O, SOCS7, NUDT14, TTC19, STOML1, DCAF4, DIP2C, GLB1L2, CACNA1F, GPR68, ATP8A2, WIF1, CPNE6, GRAMD1B, GPRASP2, ATOH7, SESN3, MLST8, SPRYD4, AKAIN1, C15orf61, MAPKAP1, SLC39A6, GID4, GGT7, BCL11B, EEF2, FHIP1B, ARHGAP36, DKC1, RASGRF1, DNAJC24, ZNF470, ZNF263, IGHMBP2, PITRM1, NCR3LG1, CYP24A1, RTL6, DEAF1, DGCR2, PKNOX1, AKAP10, CA4, PSMD12, PLEKHA1, TFE3, ARHGEF7, CALM1, C2CD2L, MCOLN1, AKAP5, CSTPP1, PPP1R37, HPRT1, TRIM69, FDX2, P3H3, GPC3, SORD, H2AJ, C12orf75, COL27A1, SLC35F4, SEPTIN5, TMEM186, SLITRK5, DEPDC5, HNRNPL, UBE2Z, KRT17, KAT7, TMEM63C, GDE1, CBLN4, FRRS1L, NPM3, C1QTNF4, SLC7A1, CAMSAP1, RIC3, ADGRL1, PDZD4, NEDD4L, TDRD9, TMX3, ANKRD42, MTRFR, PKD1, KCTD2, PGRMC1, KCNC3, BLTP3B, UPB1, HAUS2, LONP1
Column: elife-70779-fig8-data2.xlsx-Raw_enrichment_results-Unnamed_401
Caption: of the adjusted p-value of each term. See also Figure 8—source data 1 and **Figure 8—source data 2**  Enrichment results of the genes in the consensus module (colored ‘turquoise’)

Genes (331): MLLT1, ARSG, IFITM10, NECAB2, ZGLP1, TMED3, BORCS8, ANKLE2, NPTXR, HAP1, AP4S1, RTN4RL2, PABIR2, CALY, NOP9, AMN, IGF1, RPAP1, CHRM1, PBX3, CCKBR, BTBD6, MAMLD1, RDH13, PLCB1, AURKA, SPTBN2, EPS8L2, RTL10, KCNA5, ZFYVE27, KCNJ11, CHGA, LRFN3, ALOX15, USP2, MAP3K14, PLPPR2, HPRT1, EXOSC1, CCDC62, RNF121, GVQW3, CD82, TSHZ3, ITPKA, RHNO1, GRIK1, RELCH, EDN3, COX11, SBNO1, SLITRK5, YWHAB, TMEM59L, NRBF2, MOCOS, RNF6, PCCA, PMM2, SLC25A22, GARIN5A, SPRING1, PKNOX1, PTPRM, AVPI1, MMP24, PHOSPHO1, GINS3, ABCG4, ACSL4, RAB39B, KCNIP2, SORD, ISLR2, PNMA8B, ZNF623, GLCE, GNG13, SMIM10L2B, ARL4D, CSRNP2, ATP6AP1, TMEM200C, IL11, ZFYVE1, RNFT2, BAG5, CDS2, RASD2, ZNF592, PIK3R2, BBS4, DUOX2, NOB1, ZNF174, UBFD1, RTF1, KLLN, ADSL, ARIH1, TPCN2, PGAP3, ADORA2A, SYTL2, REX1BD, NYNRIN, GGA3, KCNMB4, TIGAR, ATP2A3, ACTR6, GDAP1L1, FSCN2, IGFL4, NEUROD2, MARK4, GPATCH1, B3GAT1, CALML3, SLC38A1, GPRASP3, ZBTB7A, NGB, NUP50, WDR88, NEFH, MDGA2, MAP1LC3A, SGSM1, SYT13, PPFIA3, DAAM1, DGAT2, TBC1D8B, ZNF365, NOL4, DOC2A, POLR2A, TM6SF2, KAT7, PARPBP, SLC30A4, AP1S2, WBP11, KIF23, DCAF11, SPATS2, CPAP, FITM2, MINK1, U2AF1, NMT2, FBXO22, KCNG1, GNRH2, KCNE2, CCDC32, ZNF843, NEDD4L, DTX1, AFG2B, USP22, SLC25A32, MIEF2, MEIS2, CBLN2, YWHAH, CYGB, KPNB1, BMAL1, NUMBL, MPPED1, SMARCA4, PGP, P4HA3, USP51, RNF26, EPOP, PKNOX2, RBM11, ITGA3, LARP4B, MADD, JSRP1, REXO5, SOX1, NNAT, SREBF2, TMEM179, SYT7, TMEM62, ARMC7, SPTB, RNF157, COL5A1, GIT1, TANGO2, SCN3B, F7, DLEU7, PTPRO, MOV10L1, CARM1, GFOD2, CYB561, KLHL13, TRPC6, RTBDN, AKR1E2, SLX9, RASL10B, SLC35F4, RIOX1, NF2, INVS, HIF1AN, ZNF528, CD99L2, PDPK1, THUMPD1, TTI1, SLC25A16, CLTC, CENPV, PRR36, STK26, ARSL, SENP8, CDR2, SLC7A1, UPF2, MAP6, MEX3B, HS6ST3, TLK2, TOMM34, CDKN2D, GLS2, BICD1, TIGD7, EPB41L3, IDH3A, KRT81, LINGO1, PPP1R3F, RAB26, ZNF658, KLF9, ASPDH, VRK1, TCF25, UBL3, STRN3, DOC2B, TM6SF1, GUCY1A2, CD226, ATP6V0D1, DEGS2, STK24, XRRA1, KIF12, PHF20, SRXN1, RCN1, PDXDC1, GNB3, TTC7B, HBE1, MAP2K4, ZNF335, DOK5, COL6A1, CRK, ARMH4, AGTPBP1, CKMT1B, ZMYM3, BEX1, ESRP2, DDN, PSD, COQ6, RINL, TTPAL, ZNF385C, TMEM250, MAGIX, FAM24B, CCDC88C, OGFOD1, MAP2K5, CCDC183, CAMSAP3, PITPNM3, MYO5A, NKRF, ZNF239, ZNF774, SCO1, VPREB3, ZFTA, CAMTA2, LYLDT1, SIN3B, TNK1, PARD6A, LOC122526780, ZNHIT2, PTER, TERF2, WNT10B, INSM2, CRTAC1, ZPR1, ATP6V1G1, SMIM17, LINGO3, EPB41L4B, CHAF1B, PVALB, G6PD, FADS6, PJA1, MRPL10, NUAK1, AKAP8, B4GALT6, VAT1, LMO1
Column: elife-70779-fig8-data2.xlsx-Raw_enrichment_results-Unnamed_402
Caption: of the adjusted p-value of each term. See also Figure 8—source data 1 and **Figure 8—source data 2**  Enrichment results of the genes in the consensus module (colored ‘turquoise’)

Genes (327): CAPN1, POU6F1, SENP3, PPP5C, ELMOD1, FAM171A1, PRPSAP1, ARL2BP, RAB3A, CCDC144A, SPRED1, PDXK, RIMS2, GDI1, CYP24A1, FAABTP, RNFT2, USP7, C1QL3, RTN3, CACNA1H, KLHDC2, NR2E3, ANKRD24, SLC25A17, DAPK1, ANO1, DNAJA4, SLC17A7, CTCF, NEU3, ZNF106, DUOX2, TOM1, MOAP1, SFRP5, RAB15, CASKIN1, IPO4, GTSE1, IDH3A, FERRY3, PDZD7, LRRC49, NRIP3, GLTPD2, AP3B2, RTTN, WDR37, ANO4, ARHGDIA, SLC39A6, SEC61A2, PCBP3, GFOD2, NUP93, PDCD2L, KANSL2, PDE2A, SLC38A8, CD27, HRK, SEC16A, PPP1R13B, RTL8C, SNAPC2, TUBB3, WIZ, ABCB9, ZG16B, UBE2L5, INSM2, RNF152, TTPAL, CYP1A1, NOB1, AVP, NOS2, KATNAL1, UNC119, KRT8, CMTM1, PTPN3, DLG3, FHIP1B, ZNF707, KLHL26, EGLN2, RAP2A, LSM14B, C17orf107, RUSF1, BEGAIN, ZNF57, F7, HPS4, NRGN, CKMT1A, ELAVL3, FOXRED2, ZFAND5, LBHD2, KBTBD4, CAPN5, TOMM34, THOC5, SLC43A2, RERG, DENND6B, STXBP6, PABIR2, USP25, CARM1, TCP11L1, SPOP, ZNF592, ERCC2, KIAA0753, WFDC2, DAGLA, PSMD3, SYNJ1, KCNH4, NBR1, CEP126, ZNF597, DDX21, UBE2S, APBB1, FBXO27, DOP1B, OLFM1, SKOR1, REXO5, TOP6BL, HLCS, TBKBP1, RBBP7, ITGA3, TNFRSF11A, CSTF1, DUSP3, UBE2G1, NLGN2, LINGO3, ACOT4, STT3A, CRHR1, MOSPD1, GRK3, IQSEC3, USP27X, COL27A1, CALR, TMEM266, LTK, NUP50, PLA2G15, SSTR2, DDN, RIC8B, TMEFF1, TVP23B, NCAN, CALML3, CNNM1, TMED8, GAREM1, MYZAP, MINAR1, SLC12A5, CD99L2, ARMH4, SP6, CBX7, SHF, ACE, ALKBH6, HOMER3, DUT, ZNF28, ZNF835, BMP2, LDAF1, PACSIN2, ADARB1, ZFYVE27, SEPTIN6, EGR2, DACT1, PTRH2, YBX2, ALPK3, BTBD10, CABP7, KCNH3, FHOD3, SMIM10L2A, THAP11, PGM2L1, PAK3, CCNDBP1, DNM1L, FBXL15, NALCN, FXYD6, ADPRM, RABL6, FDX2, STS, WNT11, CELF1, SPAG4, GABRQ, BMERB1, GRB2, AMIGO2, GSS, ACSL4, PTPRM, C10orf88, CTSD, TLCD3B, SERINC3, ARMH3, ABCC8, RNF26, JKAMP, TM9SF2, PARP6, NT5DC3, LRRTM3, MSL1, UNC45A, GPI, CALM3, TSPAN18, UBQLN2, GATD1, HCN4, CHGA, WDR44, OCEL1, DCTN5, IKBKG, RHEBL1, AP2A2, SSTR3, TTI1, SLC35C1, ARVCF, PTGES3, MMS19, HLF, TCEAL1, LIN52, KLK5, DLGAP4, RPS6KA5, ZNF615, SAMD14, USP2, TMLHE, CACNA1F, AP4S1, SCRT2, RALGPS1, THY1, SPRN, RAB12, HSP90B1, LIAT1, NETO1, SPINDOC, RNASEH2B, GGNBP2, ATP8A2, CABIN1, TSPAN9, DCUN1D2, DDX54, YPEL4, TMEM268, ANKRD27, CEP170B, PLEKHA5, NONO, SLC32A1, RNF128, ZNG1C, ZFP3, HPRT1, RNPS1, GGA3, RRP1B, KCTD2, ME3, CRIP2, CDK8, PMEPA1, EPS8L1, ANKRD16, USP31, CALB2, PANK1, PRR36, SLC25A23, ARHGAP44, MXRA7, PSPC1, SLC6A4, RAB3D, OR2C1, RTN4R, RAD51, PAK5, SSTR1, DZIP1, BCL11B, FTCD, RIMS4, WASHC2C, DDX55, USP5, PIP4K2B, CTXN2, YJEFN3
Column: elife-70779-fig8-data2.xlsx-Raw_enrichment_results-Unnamed_403
Caption: of the adjusted p-value of each term. See also Figure 8—source data 1 and **Figure 8—source data 2**  Enrichment results of the genes in the consensus module (colored ‘turquoise’)

Genes (327): ZNF304, FEN1, PNMA8C, PNPO, TLE5, NDRG3, SBF1, SCARF2, CRB3, NTRK3, KCNK15, CMTM4, PTGR3, EIF5, ALPK3, DTWD1, ZSCAN29, CSTF3, CCDC92, ATL1, UBR7, PRMT1, DIRAS1, PFKP, CIAPIN1, CYP46A1, LRP12, FAM110A, LRFN1, CCKBR, ZNF610, PRPS1, YARS2, DCTN5, TBCEL, MLST8, HSDL1, KIF20B, SCN4B, PTPRO, NCAM2, MOAP1, NUDT10, KCNAB3, CELF6, BABAM1, DKC1, THAP11, DEF8, SIM2, ZNF410, CLP1, STXBP1, NLK, UPB1, CYP2E1, DDRGK1, PHLDA2, SAMD14, WFDC2, ACTR5, FBXW8, SYT12, ARL17A, YIPF2, CTR9, HOMER3, ELAC2, BRSK2, ASTN2, MARK2, MPP2, TNFRSF11A, LOC122526780, REPS2, SNAPC2, RAPGEFL1, SS18L1, VAMP1, POLR1G, WASF3, SYNGR1, MTCL1, RNF157, ZNF174, MMP24, ZFTA, SLC30A4, VAPA, HPS4, SLC35G6, ALDH1A2, DAAM1, ACOT8, PLPPR1, KLK10, ASPG, RHEBL1, ARNT2, ATP6V1G1, RAB22A, ARK2N, TP53TG3D, SHD, PNMA1, DCUN1D2, KRT18, PDXK, HAPLN4, MN1, CDH22, CDK20, RAB37, MOSPD1, MAP2K4, MINDY3, HACD1, GABRQ, MORN4, SLC9A6, TMEM229B, LAMP5, MFSD11, PLD6, DIPK1B, CILP2, IFT38, ISM1, SENP8, KLHL13, IPO5, MCAT, SEC14L6, CTXN1, ZNF574, DNAJA4, RAD51AP1, DACT1, PPP1R3F, ZNF468, GLT8D2, UBE2O, SLC7A6, PRPSAP1, NRBF2, CARM1, CHP2, SPNS2, PSTK, AREL1, GVQW3, ACVR1B, ARL4D, FGF14, ST13, TRIM3, SOHLH1, COL6A1, RTL5, VPS53, RAE1, MOCOS, LRRC57, NACC1, SUGP2, RNF6, KCNH6, PAK1, ZNF628, MSL1, PKIG, DNAJC28, RPA1, SMIM10L2B, NALCN, TRHDE, DYRK1A, NIPSNAP1, NF1, APPBP2, MINK1, GOT1, SPIN2B, MLX, MAFG, RITA1, DLGAP4, PKNOX2, PLPPR2, POLD3, PNMA3, DLK1, BRMS1L, FAM117A, NPTN, FAM222B, ARHGEF17, ZNF821, HSP90B1, SACK1H, AFG2B, ATOH7, AP1M1, TUBA1B, CMAS, AGAP4, UBL4A, CACNB3, PRIM1, TMEM106C, PRPF40B, HYLS1, ZMYM3, TIGD3, PDCD2L, SACK1D, ENO2, INSM2, C10orf95, UBE2I, PIP5K1B, SYT5, C9orf40, DACT3, RGS9, HPS6, PDE4C, CRABP1, GPR68, TEDC1, CDC123, GFOD2, ECPAS, FLYWCH1, SEC23A, GAS6, TANGO2, MMD, SHROOM2, USP2, SFRP5, FBH1, ZNF653, PITPNM3, RPAP1, CEND1, SLC38A6, UBE2L5, GRIA4, PVALB, AJM1, CCDC188, WDR76, ABTB3, CORO2B, DDX10, RTL8B, CRYM, BTBD1, TDRD12, ZNF106, PIGT, PRMT8, COASY, MAPK3, TMEM255A, CRY2, HRK, DHRS11, GCHFR, NAALAD2, ERC1, ANKRD16, SFXN3, CCNF, RAB12, TP53I11, FAM180B, GMPR2, EDC4, RNF112, GOLGA7B, GRB2, CAMTA2, THAP10, HS6ST3, PITPNM2, CALB2, POLR3E, SKA3, THY1, NOL4, ARL2BP, GNPTAB, GRIK4, ZCCHC12, ZNF181, B3GLCT, COPS2, ZNF382, TSLIG3B, KIFBP, MRPL10, CBLN2, AHNAK2, LASP1, INSC, RAB9B, SHANK2, PCNT, KBTBD4, AIRE, LMAN1L, RCCD1, TPBGL, ALG11, PPP1R9B, NLGN2, KCNC1, HAPSTR1, SAMD15, ABCC1, PEAK1, CERK, NOVA1, ELFN2, NNAT
Column: elife-70779-fig8-data2.xlsx-Raw_enrichment_results-Unnamed_404
Caption: of the adjusted p-value of each term. See also Figure 8—source data 1 and **Figure 8—source data 2**  Enrichment results of the genes in the consensus module (colored ‘turquoise’)

Genes (327): WDR44, PGP, ARG2, BRCC3, G6PD, GRK2, KCTD17, PPRC1, SHANK3, ALOX12B, STEEP1, ARMC6, HRH3, SACK1D, BAIAP3, CCDC188, GRIN2A, FBXW5, GRIK4, PLBD2, NOP9, GPATCH1, ARIH1, DDX28, CHP2, ATXN7L3B, ADAMTS5, PRDM15, FHOD3, FOSB, PMEPA1, THY1, ZNF407, ATRN, DHRS13, OXGR1, EVPL, KCNT1, FAM161B, TM6SF1, NOG, DEDD2, RAPGEFL1, SLC9A6, CEMIP, LRRC37B, KAT7, PRMT7, HPX, RALBP1, PITRM1, MTRFR, PARP6, SP6, USP12, ZNF48, GEMIN4, MOB2, TUBGCP4, YIPF2, BAG5, NOMO3, TRIM69, RBP5, ARK2C, IER2, DDX25, NIPA2, VAPB, SCN4A, SUMO3, RTN4R, MAPK8IP1, CHAMP1, CEP170B, SLC47A1, RORA, RPRML, TMEM74B, GRINA, TIMM29, CX3CL1, SDR9C7, USP27X, SUGP2, AP2A1, CAPN5, RTN1, SLC25A16, ZNF335, IFFO1, FBXO33, PLA2G15, ZSWIM3, TMEM268, PTER, ZNF549, KREMEN2, CACNA1G, PSMD7, SC5D, LASP1NB, CPLX3, SYCE1, ISM1, RTN4RL1, TTLL12, LCN15, EFNB2, CTXN2, C17orf107, CHST15, CRABP1, CHIC1, SH2D3C, CTXN1, NONO, PGRMC1, ADAD2, ZNF821, SPIN1, CELF2, ARFIP2, RTL1, ABHD8, ACYP1, TUBA1B, TOP1, SPINDOC, MAGED4B, GLT8D2, TEDC2, POLR2C, RTL8C, FLCN, DUT, CCDC88C, VPS35, WFDC2, CDH7, AP4S1, GNA11, RCOR2, CLCN4, NAPG, RASGRP1, GAS6, FKBP11, VPS39, NSDHL, NHS, WNT5B, CAMK1D, IGLON5, MTCL1, HAUS2, AIRE, KCNS1, PITPNM3, RIMS4, TAFA5, EIF4G2, LINGO1, CDR2, PNMA8B, PI4K2A, AFF2, SENP8, SULF2, FGF9, SEC23A, CARNMT1, BRMS1L, NDUFAF5, RETREG3, SENP3, TAMALIN, PRC1, SLC25A17, MLX, ZFPM2, CDC50B, DNAJC25, C11orf87, SLC68A1, MPZL3, KAZALD1, PARP11, CD276, TBCEL, DUSP14, TRAP1, PABIR1, AP1B1, FBXW8, PITPNB, CACNB2, LBHD1, PGAP4, MGAT5B, GART, HK1, PRKCG, TTI1, TBC1D8B, PI4KA, PARPBP, HDAC5, ZDHHC5, BCAS3, CARS1, ZNF14, CACNG4, PDXP, FBXO3, KCNG2, GOLGA7B, KCTD2, ELAVL1, EML1, DET1, VSTM2L, FAM180B, PKP2, KLHL35, EPS15L1, SMIM10L2A, DSN1, CDK8, TMPRSS6, FBH1, NTRK3, TUBB4A, TIMM50, ELAVL3, DYRK1A, GALK2, RAB22A, TM6SF2, JAG2, SPATC1L, LDOC1, FAM168A, KCNA5, AQP11, KRTAP5-9, ATOH7, UQCC1, HTR7, CHRNA5, RANGAP1, PLEKHA5, STK24, ZNF597, NETO1, MED31, ZNF875, ZNF845, KIAA0753, LDHC, PDZD9, GPRIN2, CACNG3, UNC79, WIPF2, ZNF554, SGSM1, ZXDB, AP2A2, SSBP4, CHORDC1, SPRYD3, ZNF410, BRSK1, ST8SIA1, FXR2, NOTUM, CNNM1, KL, PRDM4, PRPSAP1, B3GLCT, C1GALT1C1, PRPH, CCDC106, TRIM32, NF2, ECSIT, PRDM11, PNMA6A, FXYD7, UBE2O, TMEM121B, AHSA1, XRRA1, SNX32, ARHGAP44, VPS18, FGF14, CYGB, DAAM1, COL2A1, UTP14C, SLC27A2, STT3A, FAIM2, STRN3, FTCD, NFE2L1, FSD1, TSC22D3, TESC, COX10, NIN, SARM1, OSBP2, CHUK, MYBBP1A, MSANTD4, MPP3, CA7, C11orf58, TXNRD1, C1QTNF4, PPP1R9B, UBR7, STRN4
Column: elife-70779-fig8-data2.xlsx-Raw_enrichment_results-Unnamed_405
Caption: of the adjusted p-value of each term. See also Figure 8—source data 1 and **Figure 8—source data 2**  Enrichment results of the genes in the consensus module (colored ‘turquoise’)

Genes (325): IDH3A, RAI2, ATP2B3, MARK2, SPRING1, HUNK, ANKRD54, ST8SIA5, SBNO1, C1QTNF4, PNMA3, IL11, BTRC, EID3, EEF2K, TOP1, ZNF470, ADAMTS10, MED9, ST6GALNAC6, ZNF74, KSR2, WIPF2, AP1B1, DDA1, TM9SF2, VSTM2L, ZNF551, TRIM3, DBNDD1, FZR1, ESRP2, MAP6, GALR2, TXNRD1, MUC6, PGRMC1, AKAP6, NMRK1, YJEFN3, CABLES2, SPATC1L, CACNG7, TRPM2, RNPS1, TMLHE, PSMD7, SLC66A2, ZC3H12B, RAB22A, CACNA1G, PROSER3, ALG12, ADISSP, PPP1R13B, TUBG2, PRPH, TRIP11, CCDC3, TESC, HCCS, ELOVL3, SLC25A16, DCX, ZNF540, ZNF689, ELAVL1, B3GALT5, REX1BD, GNAL, UPF2, PPIP5K1, ELFN2, C17orf100, ZKSCAN2, LRRN4CL, MPPED1, FRY, ST13, SLC37A1, NBEA, ASTN2, VAPA, IDS, VAMP1, GLG1, CHRNA3, EIF4ENIF1, CPAP, RAC3, DUOX2, FAM156A, C11orf68, MPND, CABP7, ARF3, PLXDC1, CNMD, NPAS1, TAC3, SKIDA1, GALNT18, USP31, HROB, DDX21, RBFA, CELF4, SELENOV, PITPNB, BBS4, IFT38, ZNF77, ADCY9, PIANP, AKAP10, TK1, LDOC1, DOK6, AVPI1, JPT1, NR4A1, JKAMP, DOK4, FBXL14, ELAC2, CALM3, VAMP2, KBTBD3, CCDC183, CELF6, SLC9A5, PTGIS, OTUB1, PARP6, CAMTA2, PAK1, KCNC2, ZNF839, GRIA3, ESRRB, SLITRK4, NEU3, CHP1, SNAP29, PTGR3, TUBG1, ORC6, GPR179, TEX30, TLNRD1, COPS2, IGSF22, RACGAP1, RGS9, CDC50B, ZFP90, DET1, TMEM62, TACR2, SLX9, SEZ6, CCND2, CHRNA5, DGKZ, C1QL3, PKMYT1, SLC7A6, FAM161B, MTHFD1, CAPRIN1, PRKCB, TPM1, ANKRD13D, SCARB1, SSTR3, ZSWIM4, NKRF, ZC3H7B, LRP3, DDX25, ZNF69, CWF19L1, MPP2, PGK1, GNG10, VAPB, RIC8A, ASB2, GOT1, PFKM, FBXO33, AP4S1, APBA1, KCTD14, DMKN, ZNF649, ZNF653, CYGB, SHC3, TBCEL, RTN2, INSYN1, NF2, NALF1, RTN4RL2, CDON, DUT, MXRA7, AHNAK2, GDAP1L1, ZNF682, SLC12A5, SLC32A1, BTBD18, EVL, PHOSPHO1, SPAG4, SYT4, CAMSAP1, RAB6A, WSCD2, NPIPA7, SNPH, FXR2, RHBDL3, SLC35E1, CHAF1B, NLGN4X, MEAK7, GRIK4, LRRC49, NYNRIN, ALKBH1, FOXJ2, NT5DC3, ACTN1, SYT15, MROH1, KPNB1, TIMM29, ABR, OXR1, TBC1D24, SACK1D, KRT17, ZNF473, BRINP1, KPNA2, CELF2, ITGA3, RASL11A, PCNT, OAT, RALBP1, VPS33B, WFDC2, SLC25A42, IKBKG, UBASH3B, RNF121, SC5D, NFE2L1, ALOX15, NUDT10, ARHGAP20, TSC22D3, TIMM10B, SYT13, ACOT8, TMEM191B, RAP2A, GNAS, UNKL, EFNB3, RNF20, NOG, WASF3, DUSP8, BUB1B, AKR1E2, CMAS, TXNDC16, GDPGP1, GABPB1, KIF21A, ULK3, MAN1B1, CHAMP1, NUDT14, ZNF526, METTL2A, MYG1, KIF11, DTWD1, POLR2C, MBOAT7, TP53BP1, TUBGCP5, LRFN5, BCAT1, CNNM1, SMIM10L2B, COQ6, ACTR1A, UNC79, TNFSF9, LOC122526780, ASGR1, STIM1, RTL5, ZNF592, DPH1, AKAP1, SLC9A6, TTC36, ATF7IP2, TRAPPC6B, KLHL33, MACROD2, HS3ST3B1, VSTM5, KCNH3, SMARCA4, NCR3LG1, ZNF106
Column: elife-70779-fig8-data2.xlsx-Raw_enrichment_results-Unnamed_406
Caption: of the adjusted p-value of each term. See also Figure 8—source data 1 and **Figure 8—source data 2**  Enrichment results of the genes in the consensus module (colored ‘turquoise’)

Genes (325): C12orf75, PIP4P1, NAPG, KRT8, ZNF711, FLRT3, BBC3, NOVA1, PNCK, SV2B, KCNG2, DDN, FGF8, CD99L2, CSNK2A3, AR, PGS1, TPBGL, PCSK2, GRIN1, SEL1L, SMIM17, LDOC1, UBE2S, ACSL4, AFG2B, FBXW2, MAP1A, ZSWIM3, BTBD6, CAMSAP3, SIRT3, NDN, RNF215, SCARF2, PARP2, EIF1AD, TSPYL2, MAPK8IP3, CRABP1, PTMS, GABPB1, UPK1A, UPF2, GRIN3A, LRFN3, VAPA, ASB8, YBX2, SOCS7, TLE6, MAMDC2, BORCS8, SIM2, CTSD, CCR10, SIX4, MPP1, L3MBTL2, ZFYVE27, PKNOX1, ZNF441, SLC6A4, ABCD2, CACNB1, RANGRF, NAB2, SPATS2, DOK4, ABCA3, FBXO33, KIFBP, RPP25, CA12, EID3, COQ6, ACTR5, CHUK, TIGAR, MFSD12, HCN4, USP22, HTR2C, UBXN6, TOLLIP, LETMD1, ALOX12B, BSCL2, ADAMTS10, HACD1, UNC119, DMXL2, SORL1, IPO5, LENG9, MESP1, STIP1, TANGO6, JHY, HS3ST3B1, PPP1R16B, AKAP6, ZNF215, GGA3, SLC35C1, POLR3E, PCCA, ATP6V0C, SMIM10L2A, TBKBP1, GNAS, GALR1, ADARB1, HAP1, NUDT11, GTPBP3, RNF157, MED31, FBXW9, MED26, PRPF40B, HIF1AN, DACT3, CITED1, RTF1, TBCEL, FHIP1B, CA10, UBE2Z, MIS18A, MPPE1, EFL1, AMN, KCNC3, KATNB1, CALCOCO1, CRK, OSTF1, TMUB2, DUS1L, TMEM250, KRAS, KLHL22, AQP11, GPI, RSPO2, ELAVL3, DGAT2, MTHFD1, PDYN, RNFT2, VAPB, CCNDBP1, TDRD9, LRRC57, NXPH3, PIP5KL1, FRMPD4, SCX, SLX4, OLFM4, CACNG3, CCDC157, RAI1, ARSG, ADNP2, CILP2, FBXO21, LSM12, TUBG2, GPR137C, EPB41L1, AFF2, MNT, ARFIP2, PTPN5, SEPTIN6, RNF6, LRTM2, EID2B, EIF3L, SPRY3, DPF1, PIN1, PDXP, CELF6, SFXN2, DCAF12L2, TEKT5, KL, YPEL4, ECSIT, FAM241B, RTL6, LRFN5, EARS2, CORO7, NETO2, OPA3, ARK2C, RABL6, STOML1, M6PR, PLA2G15, PRPS2, OPTN, LRRC55, GSK3A, GBF1, ZNRF1, RFC5, JAG2, SART3, ZFP3, ALG8, CDH3, TTC19, EPX, DDX55, ARK2N, GOT1, DEGS2, TLK2, PSMD11, USP35, CHRNA3, THAP10, CACNG5, KCNJ11, KCNB1, IFFO1, EDN3, FGF13, CDH22, RCCD1, PRR14L, KIAA0513, KREMEN1, SIK2, UGCG, RCOR2, TMEM255A, GLTPD2, HDHD2, CKMT1B, ZNF154, NETO1, CKS2, ZBTB25, LGMN, CDC25B, USP12, ACOT8, ZNF726, RAB3D, SRSF6, BCAS4, IDS, GID8, HSP90B1, IRF2BPL, TMEM59L, ARIH1, GALNT16, ST8SIA1, SREBF2, DGCR2, COMMD3, NKX1-2, ARCN1, PRDM15, CLDN6, ISLR2, PNMA6F, SUMO3, PDHX, TMED3, IL17RA, AKR1C1, AASDHPPT, FBXL19, L3MBTL1, JMJD6, LIG4, GALK2, ALPK3, KRT17, SOHLH2, ZNF528, ATP6V0D1, EXOC6, NEFH, AACS, SEC61A2, PRKACA, P2RX6, FLT3, RPUSD4, PPP1CA, DGKE, PCNT, KDM8, PRMT7, OSBPL8, NEURL4, ZFP91, OTUB2, ELFN2, SRP54, PDHA1, SYNDIG1L, SAMD14, SYT15B, EFNB2, PDE2A, DOC2B, MOV10L1, PANX1, TTPAL, AMBRA1, MXRA7, EFNB3, FANCM, TRIM32, P4HA3
Column: elife-70779-fig8-data2.xlsx-Raw_enrichment_results-Unnamed_407
Caption: of the adjusted p-value of each term. See also Figure 8—source data 1 and **Figure 8—source data 2**  Enrichment results of the genes in the consensus module (colored ‘turquoise’)

Paper: PMC9005191 (part 44 of 167)
